Paper: PMC5701423
Gene lists read by software from the paper's tables and supplementary files (Rummagene). Names were converted to human gene symbols, whatever the organism studied; row order is not kept.

Column: 12864_2017_4223_MOESM2_ESM.docx-0-Gene
Caption: the results show that 44 genes were coordinately hypermethylated and downregulated in tumors, and **2**  This docx file contains all supplementary tables. (DOCX 36 kb)
Genes (7): TP63 HNF1B CLDN1 ADHFE1 TCF21 GAPDH TBX5

Column: 12864_2017_4223_MOESM2_ESM.docx-2-Gene_symbol
Caption: the results show that 44 genes were coordinately hypermethylated and downregulated in tumors, and **2**  This docx file contains all supplementary tables. (DOCX 36 kb)
Genes (68): TRIP13 WIF1 HLF HMGA2 GJB3 UPK3B PHACTR1 TMC2 AKR1B10 CFTR PKNOX2 TCF21 NDNF CDO1 HNF1B TNS1 VSNL1 GRK5 PPP1R15A GATA6 TMEM212 VWF ACVRL1 TAFA4 GRIA2 ADRA1A GJB5 ZNF750 SOD3 SOX17 IL36G MTURN CLDN1 CLEC14A KRTDAP CD34 RAPGEFL1 KRT15 SSTR1 ECRG4 PCDHA12 BMAL2 ARRB1 PEAR1 GPR87 DQX1 SERPINB5 HSPB6 HPSE2 SLC2A1 TBX4 NKX2-1 TP73 CENPM KRT80 STRA6 ADHFE1 TGFBR3 CA3 TBX5 TAL1 SPTBN1 FOXA2 COX7A1 ST18 IL22RA2 TP63 FRY

Column: 12864_2017_4223_MOESM2_ESM.docx-4-Gene
Caption: the results show that 44 genes were coordinately hypermethylated and downregulated in tumors, and **2**  This docx file contains all supplementary tables. (DOCX 36 kb)
Genes (6): CLDN1 TP63 ADHFE1 TCF21 TBX5 HNF1B
